Paper: PMC7439444
Gene lists read by software from the paper's tables and supplementary files (Rummagene). Names were converted to human gene symbols, whatever the organism studied; row order is not kept.

Column: aba1972_Table_S9.xlsx-SOX_motifs-Nearest_Ensembl; aba1972_Table_S9.xlsx-SOX_motifs-Gene_Name
Caption: aba1972_Table_S9.xlsx
Genes (98): IGFBP7, PIM1, PTGS2, OCIAD2, ZMAT3, TPM1, SCD5, CMTM3, FSTL3, COL1A1, BACE2, TM4SF1, COL18A1, HMGB3, AMIGO2, SLCO2A1, DPYSL3, CALD1, PERP, CDH2, TSPAN1, STMN1, FSCN1, MDK, ELK3, NICOL1, MISP, VCAN, ECE1, TSPAN6, MFAP2, CLDN4, MEX3A, NKAIN4, LBH, NEURL1B, ITGAV, RND3, TINAGL1, CRLF1, ITGA2, ARL4C, HOMER3, PHACTR3, TUBB3, RBP1, PLAU, WNT7A, GDF15, PMEPA1, TUBA1A, SERINC2, IFI27, PHLDB2, DSP, MARCKS, CST6, NOTCH3, PGM2L1, PLPP2, GPR87, ADGRG1, CDH3, DST, CDKN2B, LRRN1, PCP4, MXRA8, TAGLN, CHST3, SOX4, PRSS2, MMP14, COL4A2, TACSTD2, KCNN4, PALLD, TMEM98, DBN1, FSTL1, PXDN, ALDH1A3, IL32, ITGB8, KRT17, PDLIM7, FBLIM1, FHL2, EPHB2, CDKN1A, CD24, PLCXD2, PRSS23, MARCKSL1, LFNG, COL6A1, CDKN1C, SPOCK2

Column: aba1972_Table_S9.xlsx-NR1D1_motif-Nearest_Ensembl; aba1972_Table_S9.xlsx-NR1D1_motif-Gene_Name
Caption: aba1972_Table_S9.xlsx
Genes (129): STMN1, PLAU, AMIGO2, TSPAN1, LBH, COL1A1, TAGLN, SOX9, WNT7A, CDKN1A, CDKN1C, MARCKS, RAMP1, NKAIN4, FN1, TMEM98, SERINC2, CRLF1, ITGB8, MARCKSL1, IFI27, CCND2, DST, LFNG, DSP, KRT17, PDLIM7, TUBB3, COL4A2, NRG1, EPHB2, FSTL3, PLD5, MDFI, MFAP2, LAMB3, CDKN2B, GDF15, PIM1, MAP2, AHNAK2, CMTM3, ADGRG1, IGFBP7, ELK3, SEMA3C, LRRN1, SOX4, PMEPA1, BICC1, SLCO2A1, ACTN1, FSTL1, DBN1, RND3, MMP7, CRIP1, GPR87, PERP, TM4SF1, KCNN4, MAB21L4, MYRF, PGM2L1, MEX3A, ITGAV, COL18A1, CDKN2A, PHLDB2, BAAT, PCSK1N, LAMC2, FSCN1, CHST3, PALLD, NEURL1B, ITGA2, HMGB3, COL5A1, CALD1, HOMER3, TSPAN6, FBLIM1, IL32, TINAGL1, FHL2, ALDH1A3, DPYSL3, ITGB4, NOTCH3, CDH3, PDLIM4, PXDN, ECE1, DKK3, COL6A2, PRSS23, BACE2, RBP1, ARL4C, SCD5, PTGS2, CST6, PLPP2, MXRA8, MISP, COL6A1, CD24, MMP14, CLDN4, PHACTR3, PLCXD2, TMEM132A, OCIAD2, TUBA1A, PCP4, SPARC, PRSS2, MDK, KRT80, TMEM59L, TACSTD2, VCAN, APP, SPOCK2, ZMAT3, CDH2, NICOL1, TPM1

Column: aba1972_Table_S10.txt--ligand
Caption: aba1972_Table_S10.txt
Genes (260): RSPO3, COL5A1, LTBP3, SERPINE2, JAG2, DUSP18, LIPH, ZG16B, ITGB3BP, FGF2, EFNA5, CGN, NRG1, SLPI, PDGFC, ADAM10, P4HB, PLTP, IL6, RGMA, FBN1, SORBS1, PSAP, SLIT1, CFAP276, HMGB1, C1QB, EFNB2, DCN, HLA-A, ANXA1, THBS2, SEMA3C, SEMA3F, ANGPTL2, NID1, FGF12, LTBP1, FGF10, ECM1, COL4A2, HAS2, CP, ICAM2, COL14A1, PDGFA, THBS1, WNT2, APOD, PKM, ADAM12, CCL2, UBA52, FIRRM, BDNF, CXCL12, BMP5, HSPG2, SERPINE1, COL3A1, ICAM4, AGRN, IL16, NTN1, RIMS1, COL8A1, MFAP2, CALM3, CLCF1, COL4A1, PAPLN, APP, OLFM2, VIM, SPINK1, PDAP1, FGF1, FGF11, CCN1, NMU, COL1A1, SCGB1A1, TF, GPC3, ICAM1, MFAP5, LAMA4, GAS6, VEGFA, SEMA3D, VTN, TIMP1, VEGFC, AZGP1, HLA-DRB1, PTN, CD14, SCGB3A1, F8, SEMA7A, GNAS, FGF13, LRPAP1, CCN2, LTF, TIMP3, NCAM1, TGFB2, VEGFB, FGG, TNFSF12, CALM2, PROC, ANGPTL1, TIMP2, BMP6, ADM, SEMA5A, INHBA, FST, TGFB3, COL6A2, RSPO2, GNAI2, GREM1, SEMA3E, NTF4, LAMA2, ANGPT1, CTHRC1, MDK, AREG, C4BPA, BMP2, LTB, PON2, LGALS3BP, VCAM1, EFNA4, IHH, SEMA6D, ADAM9, IGF2, ACE, COL18A1, IGF1, EREG, CHAD, VEGFD, EDN2, LIF, HSP90B1, AFDN, LAMB2, NTF3, EFNB1, VCAN, RARRES2, PDGFB, CTF1, EFEMP1, TGM2, ADAM17, IL1B, LAMA3, LYPD3, RGMB, SEMA3B, PODXL, PLG, IL1RN, NGF, BST1, COL7A1, PLAT, SHH, SFTPD, SERPINA1, COL5A2, COL4A6, CALR, COL4A3, MFGE8, COL1A2, PROS1, SEMA6A, FBLN2, TNC, SFRP1, MMP1, SLIT3, DEFB4A, FGF7, WNT5A, MYOC, WNT3A, NPNT, COL4A4, IGFBP4, TGFB1, MELTF, FAT4, HRAS, FGF18, HGF, EFEMP2, LAMC1, BMP7, CCL11, SPON2, SLIT2, TNFSF13, S100A9, ANGPTL4, BGN, HSP90AA1, SEMA3A, CLEC11A, NDP, TNFSF14, FGA, COL4A5, EDIL3, APOE, SCGB3A2, HBEGF, FGF14, EDN1, MMP13, FBLN1, PGF, CALM1, VWF, WNT7B, TFPI, LAMB1, LPL, OMG, PLAU, RTN4, F10, MMP7, TCN2, C3, ADAM15, EFNA1, NTS, PTGS2, TNFSF10, LAMB3, LAMA5, COL6A3, LAMC2, IL18, COL6A1, SAA1, FN1, BMP4, NAMPT, AGT

Column: aba1972_Table_S10.txt--receptor
Caption: aba1972_Table_S10.txt
Genes (197): ITGA11, ITGA6, ITGA5, INSR, FGFRL1, TSPAN1, BDKRB2, ERBB2, ITGA3, CD36, NOTCH4, FGFR3, MRC2, NTRK2, ITGA1, PLXND1, AGTR1, ACVR1, TBXA2R, ITGAV, LGR5, FZD7, PLSCR4, TLR4, NMUR1, ATP6AP2, HTR2A, CD109, BAMBI, FLT4, NOTCH1, AGTR2, KIT, IGF2R, ITGA9, LY96, ACKR2, IL36R, ITGB3, FLT1, ITGA2, APLP2, HMMR, CD81, ITGA4, ROR2, IL1R1, CALCRL, EPHB2, THBD, MYLK, LRP1, PLAUR, PLXNC1, LRP5, F2R, CD46, ENG, IFITM1, ACVR2B, PTGIR, CELSR1, S1PR3, CACNA1C, CCRL2, FAS, ITGB5, RAMP2, ACVRL1, TNFRSF10D, TEK, ITGB6, CD82, F3, TNFRSF1A, FZD5, FPR1, SDC2, NT5E, ROBO4, UNC5C, ACKR4, PLXNA4, SELL, GPR162, CD44, LRP6, AXL, EPHA3, LGR6, TNFRSF21, EGFR, PTPRZ1, CD93, PTPRF, RPSA, CNR1, CXCR4, BMPR2, IL6R, IGF1R, DCHS1, FGFR1, FZD1, GLP2R, TLR2, TNFRSF10B, KDR, CD151, EDNRA, ITGB1, VANGL1, SLC40A1, DDR2, NGFR, COL13A1, SDC1, SDC4, TFRC, MAGED1, SCARB1, PDE1A, IL17RC, MARCO, PROCR, LRP2, CNTFR, NRXN2, LMBR1L, GPC1, ACVR2A, PTPRB, MET, TYRO3, CD4, BMPR1B, NECTIN4, PDGFRA, ITGB2, C5AR1, ST14, ITGB8, CD63, FGFR2, CD47, TNFRSF12A, KCNJ15, NRP2, PTPRS, FZD6, SORL1, NOTCH3, FZD4, ACKR3, CAV1, TNFRSF19, NOTCH2, CD40, FZD8, TNFRSF14, CD74, TNFRSF1B, MUSK, ROBO2, ERBB4, FZD2, AQP1, TNFRSF11B, ABCA1, BMPR1A, DDR1, ROBO1, NRP1, LDLR, CRLF1, BEX3, TIE1, DCC, TGFBR3, NECTIN2, IL6ST, BOC, SIRPA, PDGFRB, VLDLR, SDC3, CACHD1, ITGA8, FZD3, LGR4, TGFBR1, FGFR4, LPAR1, ITGB4, LEPR, AGR2, TGFBR2
